Gene lists read by software from the paper's tables and supplementary files (Rummagene). Names were converted to human gene symbols, whatever the organism studied; row order is not kept.

Genes (178): IL10RA PPY CXCL9 ARG1 SCAMP3 TEK S100A12 CRNN IL10 CD27 CCL19 CCL3 ESM1 ITGB5 CD5 ANGPT1 ANXA1 GDNF LAG3 IL13 IL12B STAMBP TCL1A MMP7 CD207 TLR3 AREG CSF1 TGFA CCN1 ADA MSLN CCL28 FGF2 ICOSLG EGF PDCD1 IFNG GZMB CXCL10 TNFRSF4 TNFSF12 CXCL5 PTN IL2RB CTSV LYN NECTIN4 TNFSF14 CCL11 OSM SLAMF1 NOS3 CCL7 FGFBP1 GZMA KLRD1 KLK11 FADD SIRT2 DLL1 PDCD1LG2 ARTN ABL1 CCL25 IL15 LIFR NRTN CRTAM IL10RB CD28 NCR1 FASLG IL33 CCL20 KIR3DL1 ITGAV TNFRSF9 CD70 LAMP3 TXLNA CD48 CXCL11 CPE S100A4 ANGPT2 CD274 KLK13 EPHA2 CD83 LTA ADGRG1 CCL23 TNFSF13 TNFRSF6B TNFRSF12A MMP12 S100A11 FGF19 IFNGR1 CXCL12 LIF IL7 VIM GZMH NTF3 CA9 SEZ6L IL6 SULT1A1 NGF CX3CL1 IL5 RSPO3 WIF1 HMOX1 CD8A RET ADAM8 FCRLB TNFRSF11B CD6 IL2 HGF CST5 CXCL1 AXIN1 IGF1R FOLR1 IL4 LY9 CCL2 PGF IL20RA DCN MMP10 TNF TFPI2 TGFBR2 FOLR3 FLT4 CD40LG CXCL6 MIA CD4 KITLG CD40 CD160 TNFSF11 GPNMB CCL8 IL17C CDCP1 CEACAM1 TNFRSF21 CXCL13 IL12RB1 SPARC GPC1 DNER PODXL CD244 TNFSF10 CCL17 VEGFA CCL4 CCL13 XPNPEP2 TSLP CDKN1A LYPD3 WFDC2 IL17A TNFRSF19 CXCL8 SDC1 IL18 FURIN
Column: 41598_2024_64798_MOESM2_ESM.xlsx-Table_S1-Unnamed_2

Paper: PMC11220052
